Source: Rummagene, which extracts columns of genes from supplementary tables. Genes are given as human symbols even where the study used another organism, and not in the table's order.

Genes (17): ZMAT3, TNFRSF10B, XPC, CCR7, FAS, GADD45A, TBK1, CCNG1, ATF3, CDKN1A, BIK, BAX, MDM2, MAP4K4, DDB2, PPM1D, CCNB1
Column: pone.0190221.s009.xlsx-Sheet1-Supplementary_Table_S8_Differentially_expressed_genes_in_Molt-4-LXSN_cells_at_8hrs_vs_0hr_and_their_relation_to_some_pathways
Caption: 11 categories, many of which share the same genes according to their functional correlation (**S8 Table**)  Differentially expressed genes in Molt-4-LXSN cells at 8hrs vs. 0hr and their relation to some pathways.(XLSX)  Click here for additional data file

Genes (150): PLCXD2, NHLH2, FAS, DRAXIN, XPC, RNF144B, REV3L, PLK3, TNFRSF10B, PSRC1, PPM1D, ANKRD33B, TMC6, RPS27L, PDLIM1, RASSF8, PGAP1, DCP1B, PLK2, SELPLG, TMEM71, CRYBG2, AEN, CYP4F3, RRM2B, DENND2D, PHPT1, EVI2B, TNFSF4, TIGAR, CEL, RABGGTA, KCNC4, CD70, TMEM67, FBXO22, HMMR, NLGN4Y, MYO5A, BLOC1S2, CEACAM1, TANC1, COA1, KITLG, STK17A, ASCC3, SUSD6, RHOF, PIMREG, FRMD5, TRIAP1, FLYWCH1, E2F7, MAFB, CDIP1, CDKN1A, PHF14, CD38, PIF1, TBK1, PRKAB1, CFTR, CCNG1, EPS8, MAST4, LIF, RGS16, CDC50A, RBM38, MDM2, PIM2, HS3ST4, BIK, F8, PRAG1, HERC5, GAL3ST4, ANKRA2, TM7SF3, PRDM1, TAP1, TMT1A, ARHGEF3, BAX, FDXR, TSGA10, MAP4K4, RND3, RGL1, TRAF3IP3, ZMAT3, DRAM1, GADD45A, MCC, PIDD1, CXXC5, EPHA3, CROT, ARHGEF26, PHLDA3, LAMP3, ZNF79, F2R, TRIM22, DNM3, CBFA2T3, TOB1, TMC8, POLH, FRMD4A, SLC44A5, LMO2, NUDT15, VCAN, AMPD3, IFIT1, ATF3, PLK1, TP53INP1, INKA2, PLXNA2, IER3, SERTAD1, BBC3, BTG2, GLS2, SULF2, IER5, GCA, SESN1, ANO1, DDB2, SLC52A1, CCNB1, TNFSF9, VWCE, TMEM68, TIPE1, ASTN2, CCR7, SORL1, PRMT7, APOBEC3G, SMAD5, VANGL2, MICALL1, NTPCR, PARD6G, NCEH1, SGMS1
Column: pone.0190221.s003.xlsx-Sheet1-Unnamed_4
Caption: of common and unique genes, upregulated and downregulated, in irradiated Molt-4- LXSN (S1 and **S2**)  Differentially expressed (DE) genes in Molt-4-LXSN cells at 8hrs vs. 0hr.A total of 210 DE genes identified at 8hrs as compared to time 0hr under the threshold of fold change (FC) of 2 or greater and significance less than 0.05 (187 upregulated and 23 downregulated, 8hrs vs. 0hr).(XLSX)  Click here for additional data file

Genes (5): RELB, LTB, IER3, TRAF4, CD83
Column: pone.0190221.s004.xlsx-Sheet1-Unnamed_4
Caption: genes, upregulated and downregulated, in irradiated Molt-4- LXSN (S1 and S2 Tables) and Molt-4-E6 (**S3**)  Differentially expressed (DE) genes in Molt-4-E6 cells at 3hrs vs. 0hr.A total of 6 DE genes identified at 3hrs as compared to time 0hr under the threshold of fold change (FC) of 2 or greater and significance less than 0.05 (all 6 upregulated, 3hrs vs. 0hr).(XLSX)  Click here for additional data file

Genes (5): RPS27L, TRIM22, TP53INP1, ZMAT3, LTB
Column: pone.0190221.s005.xlsx-Sheet1-Unnamed_4
Caption: and Molt-4-E6 cells are listed with fold change (FC) values in the S1 to **S4**  Differentially expressed (DE) genes in Molt-4-E6 cells at 8hrs vs. 0hr.A total of 5 DE genes identified at 8hrs as compared to time 0hr under the threshold of fold change (FC) of 2 or greater and significance less than 0.05 (all 5 upregulated, 8hrs vs. 0hr).(XLSX)  Click here for additional data file

Genes (81): STK17A, CENPA, IRGQ, RGS16, PSRC1, CD83, RPS27L, KIF20A, SESN1, PPM1D, NUP153, TRIM69, PMAIP1, DDB2, PLK3, PLK2, BCL2L11, PHLDA3, FRMD4A, ZMAT3, COA1, TRAF4, TAGAP, BORA, ATF3, NUDT6, DCP1B, IER5, BLOC1S2, TIGAR, ZNF79, FDXR, CROT, IFIT1, FAS, CD70, HMMR, DRAM1, TNFSF4, IER3, TOB1, TIPE1, TRIM22, SERTAD1, BBC3, TP53INP1, CXXC5, PDGFA, PIF1, TNFSF9, GINS4, IL4, NFE2L3, PLK1, AEN, SACK1D, NCEH1, GADD45A, ARHGEF10, PSMB9, INTS6L, NRIP3, TRIAP1, SUSD6, ASCC3, AURKA, TENT5C, RELB, LTB, SOWAHA, CCNB1, CDC50A, TNFSF10, NINJ1, TNFRSF10B, NFKBIA, RUNX3, CDKN1A, NFATC1, JUN, ACSL1
Column: pone.0190221.s002.xlsx-Sheet1-Unnamed_4
Caption: in Molt-4-LXSN and Molt-4-E6 cells are listed with fold change (FC) values in the **S1**  Differentially expressed (DE) genes in Molt-4-LXSN cells at 3hrs vs. 0hr.A total of 105 DE genes identified at 3hrs as compared to time 0hr under the threshold of fold change (FC) of 2 or greater and significance less than 0.05 (82 upregulated and 23 downregulated, 3hrs vs. 0hr).(XLSX)  Click here for additional data file

Genes (20): CDKN1A, ZMAT3, TNFSF10, SESN1, DDB2, NFKBIA, PPM1D, BLOC1S2, GADD45A, BCL2L11, LTB, CCNB1, FDXR, FAS, TNFRSF10B, ATF3, RELB, PMAIP1, NFATC1, JUN
Column: pone.0190221.s010.xlsx-entity_name-Name; pone.0190221.s012.xlsx-entity_name-Supplementary_Table_S11_Interaction_Analysis_of_Some_Targeted_Proteins_and_Cellular_Processes_in_Molt-4-LXSN_cells_at_3hrs_vs_0hr
Caption: altered genes relevant to γ-irradiation in Molt-4-LXSN cells were analyzed at (A) 3 hours (**S9 Table**)  Interaction analysis of the global molecular & biological processes in Molt-4-LXSN cells at 3hrs vs. 0hr.(XLSX)  Click here for additional data file

Genes (21): CCNB1, MDM2, TNFSF10, BIK, ZMAT3, BLOC1S2, XPC, GADD45A, CDKN1A, MAP4K4, TNFRSF10B, DDB2, ATF3, CCR7, TBK1, PPM1D, FAS, CCNG1, BAX, SESN1, FDXR
Column: pone.0190221.s011.xlsx-entity_name-Name
Caption: Molt-4-LXSN cells were analyzed at (A) 3 hours (S9 Table) and (B) 8 hours (**S10 Table**)  Interaction analysis of the global molecular & biological processes in Molt-4-LXSN cells at 8hrs vs. 0hr.(XLSX)  Click here for additional data file

Genes (22): TBK1, XPC, CCNB1, FAS, PPM1D, DDB2, BIK, TNFSF10, CROT, MAP4K4, FDXR, TNFRSF10B, CCR7, GADD45A, MDM2, ZMAT3, BAX, ATF3, CCNG1, CDKN1A, SESN1, TP53
Column: pone.0190221.s013.xlsx-entity_name-Supplementary_Table_S12_Interaction_Analysis_of_Some_Targeted_Proteins_and_Cellular_Processes_in_Molt-4-LXSN_cells_at_8hrs_vs_0hr
Caption: Molt-4-LXSN cells were analyzed at (A) 3 hours (S11 Table) and (B) 8 hours (**S12 Table**)  Interaction analysis of some targeted proteins and cellular processes in Molt-4-LXSN cells at 8hrs vs. 0hr.(XLSX)  Click here for additional data file

Paper: PMC5741252
